Source: Rummagene, which extracts columns of genes from supplementary tables. Genes are given as human symbols even where the study used another organism, and not in the table's order.

Genes (27): CXCR4, SOX13, PGLYRP1, IL1R2, ENPP5, CAMP, DEFA4, PTPRM, HP, SERINC5, TOR3A, C3orf18, AK5, MPO, GBP2, SPON2, MS4A3, CX3CR1, TRERF1, CHD3, S100P, TMEM63C, MS4A1, GYG1, NCR3, ABI3, GRAP2
Column: 41541_2023_788_MOESM1_ESM.docx-1-Gene_genes

Paper: PMC10799860
